Paper: PMC11688061 (part 1 of 3)
Gene lists read by software from the paper's tables and supplementary files (Rummagene). Names were converted to human gene symbols, whatever the organism studied; row order is not kept.

Column: medi-103-e40809-s001.xlsx-S2-Tag
Genes (2228): AAAS, AAMP, AARS1, ABCA2, ABCC1, ABCD1, ABCF1, ABCF3, ABCG1, ABCG2, ABHD17B, ABL1, ABR, ACACA, ACAD8, ACAT1, ACAT2, ACD, ACIN1, ACLY, ACO1, ACO2, ACOT13, ACP1, ACTB, ACTC1, ACTG1, ACTG2, ACTN1, ACTN4, ACTR1B, ADA2, ADAM12, ADAM15, ADAM17, ADAM8, ADAMTS5, ADAR, ADCY3, ADD1, ADGRE5, ADGRL1, ADNP2, ADPRH, ADPRM, AEBP1, AEN, AFTPH, AGAP2, AGAP4, AGER, AGO3, AGPAT1, AGPAT5, AHCYL1, AHCYL2, AHSP, AKAP17A, AKAP8, AKIRIN1, AKR1C3, AKT1, AKT2, AKT3, ALAS1, ALDH18A1, ALDOA, ALG12, ALG5, ALOX15, ALOX5, ALPL, AMMECR1, AMPD2, AMPD3, AMZ2, ANAPC1, ANAPC10, ANAPC15, ANAPC2, ANG, ANGPT1, ANKFY1, ANKHD1-EIF4EBP3, ANKRD17, ANKRD36, ANP32B, ANXA1, AOC2, AP1B1, AP1S2, AP2A2, AP4S1, APBB1, APBB1IP, APEX2, API5, APLP2, APOA2, APOBEC2, APOBEC3F, APOBEC3G, APOBR, APOO, APP, AQP3, ARAP1, ARAP3, AREL1, ARF1, ARFGAP2, ARFGEF1, ARHGAP1, ARHGAP15, ARHGAP17, ARHGAP25, ARHGAP26, ARHGAP32, ARHGAP45, ARHGDIA, ARHGEF1, ARHGEF11, ARHGEF18, ARHGEF2, ARHGEF7, ARID1A, ARID3A, ARL15, ARL3, ARL4A, ARL5A, ARL6IP4, ARL6IP5, ARMC7, ARMCX2, ARMCX3, ARMCX6, ARNT, ARPC2, ARPC4, ARPC5L, ARRB2, ARSA, ASB8, ASF1B, ASH1L, ASMTL, ASPSCR1, ASRGL1, ASTE1, ASXL1, ATF6, ATF7IP2, ATG16L1, ATG2A, ATG2B, ATG3, ATOX1, ATP1A1, ATP1B1, ATP1B3, ATP2A3, ATP5F1C, ATP5F1E, ATP5IF1, ATP5MC3, ATP5MF, ATP5MG, ATP5MJ, ATP5PD, ATP5PF, ATP5PO, ATP6AP1, ATP6V0A1, ATP6V0A2, ATP6V0D1, ATP6V0E1, ATP6V1A, ATP6V1F, ATP6V1G1, ATP6V1G2, ATRAID, ATRN, ATXN7L3B, AVEN, AZI2, B3GALT4, B3GAT3, B4GALT1, BABAM1, BAG5, BAHD1, BANP, BARD1, BATF, BAX, BBC3, BBOF1, BBS1, BBX, BCAP29, BCAS4, BCL2A1, BCL2L2, BCL3, BCL6, BCOR, BCR, BFAR, BHLHE40, BICDL1, BICRA, BLTP1, BLVRA, BLVRB, BLZF1, BMP2K, BNIP1, BNIP3L, BORCS8-MEF2B, BPGM, BRAP, BRD1, BRD3OS, BRIX1, BTBD2, BTBD7, BTD, BTG2, BUD31, C19orf53, C1orf50, C21orf91, C2CD2L, C2CD3, C9orf78, CA1, CABIN1, CACTIN, CAD, CALCOCO1, CAMKK2, CAMLG, CAMTA2, CANX, CAPN1, CAPN10, CAPN2, CAPN3, CAPNS1, CAPRIN1, CAPZA1, CAPZB, CARHSP1, CASP10, CASP6, CASP9, CASS4, CBFA2T2, CBR3, CBX4, CC2D1A, CCDC15, CCDC25, CCDC51, CCDC59, CCDC69, CCDC88C, CCDC90B, CCNB1IP1, CCNH, CCNL2, CCNT1, CCRL2, CCT2, CCT3, CCZ1B, CD14, CD2, CD244, CD248, CD27, CD37, CD3D, CD3E, CD3G, CD4, CD48, CD5, CD52, CD58, CD6, CD69, CD7, CD74, CD86, CDC14A, CDC37, CDCA4, CDK11B, CDK13, CDK2, CDK3, CDK5RAP3, CDKAL1, CDKL1, CDKN2C, CEBPB, CEBPG, CEL, CENPQ, CENPT, CENPX, CEP15, CEP164, CEP350, CEP72, CERS2, CERS6, CERT1, CFAP298, CFAP44, CFHR1, CFL1, CGRRF1, CHAF1A, CHCHD2, CHCHD3, CHD1, CHD3, CHD7, CHERP, CHI3L1, CHKA, CHMP1B, CHN1, CHN2, CHPF2, CHST15, CIAO2B, CIC, CIRBP, CITED2, CKAP5, CKLF, CKS1B, CKS2, CLASP1, CLASRP, CLC, CLCN3, CLCN6, CLCN7, CLDN15, CLEC16A, CLEC2B, CLIC1, CLIC2, CLINT1, CLK2, CLN3, CLN8, CLNS1A, CLOCK, CLPTM1, CMC2, CMC4, CNIH4, CNN2, CNNM4, CNOT1, CNOT3, CNOT7, CNPY2, CNTRL, COA4, COASY, COBLL1, COIL, COL6A2, COL6A3, COMMD10, COMMD3, COMMD8, COMMD9, COPA, COPG1, COPS2, COPS3, COPS4, COPS5, COPS7B, COPZ1, COQ2, COQ8A, CORO1A, CORO1C, CORO7, COX15, COX16, COX20, COX4I1, COX5A, COX5B, COX6A1, COX6B1, COX6C, COX7A2, COX7A2L, COX7B, COX7C, COXFA4, CPSF1, CPSF7, CR1, CR2, CRBN, CREBBP, CREG1, CRIPT, CRKL, CRTC1, CRYBG3, CS, CSF1R, CSF2RB, CSF3R, CSK, CSPP1, CTBP1, CTCF, CTDP1, CTDSP2, CTNNA1, CTSA, CTSD, CTSH, CTSO, CTSZ, CUL5, CUL7, CUX2, CWC25, CXCL11, CXCL8, CXCR1, CXCR2, CXCR3, CXCR4, CXXC1, CYB5A, CYC1, CYP2D6, CYP2R1, CYP51A1, CYTH1, CYTH4, DAD1, DALRD3, DAP3, DAPK1, DAPK3, DARS2, DAZAP2, DBN1, DBNDD2, DBP, DCAF10, DCAF13, DCAF15, DCAF8, DCHS1, DCLRE1C, DCTN1, DDRGK1, DDX21, DDX23, DDX31, DDX3X, DDX42, DDX49, DECR1, DEDD, DEF6, DEF8, DENND10, DENND1B, DENND3, DENND4B, DENND5A, DEPDC5, DERA, DERL2, DGCR2, DGKA, DGKD, DGKQ, DHX30, DHX34, DHX38, DHX8, DIABLO, DIAPH1, DIDO1, DKC1, DLST, DMAC2L, DNAAF5, DNAJA3, DNAJB1, DNAJB14, DNAJB9, DNAJC1, DNAJC11, DNAJC13, DNAJC15, DNAJC7, DNASE1L1, DNM2, DNMBP, DNMT1, DNMT3A, DOCK2, DOK3, DPEP2, DPF2, DPM2, DPM3, DRG1, DTX2, DTX4, DUSP1, DUSP7, DUT, DVL1, DVL2, DVL3, DYNC1H1, DYNC1LI2, DYNLL1, DYNLT3, DYRK1A, DYRK1B, DYRK4, EAF2, EAPP, EBLN2, EBNA1BP2, EBP, ECE1, ECI1, EDAR, EDC3, EEF1A1, EEF1A2, EEF1B2, EEF1E1, EEF2, EEIG1, EFCAB14, EFHD2, EGR3, EHBP1, EHBP1L1, EHD1, EHMT1, EHMT2, EID1, EIF2B3, EIF2D, EIF2S1, EIF3E, EIF3H, EIF3K, EIF4A3, EIF4ENIF1, EIF4G1, ELAVL1, ELK1, ELL, ELMO1, ELMO2, ELOB, ELOC, ELOVL5, ELOVL6, EMC3, EMC6, EMC7, EMC9, EMG1, EML2, EML3, EML4, ENDOD1, ENO1, ENOX2, ENPP2, ENTREP1, ENY2, EP300, EP400, EPAS1, EPHA2, EPHB4, EPPK1, ERCC2, ERCC8, ESD, ETFA, ETFB, ETHE1, ETS1, EVI2A, EVL, EWSR1, EXD2, EXO5, EXOC7, EXOSC9, EXT1, EXTL3, EZR, F8, FAABTP, FADS3, FAF2, FAHD2A, FAM114A2, FAM168A, FAM168B, FAM169A, FAM174C, FAM193A, FAM193B, FAM20B, FAM53B, FANCG, FARS2, FAU, FBRS, FBXL12, FBXO38, FBXO46, FBXW11, FBXW7, FCAR, FCGR1A, FCHO1, FCMR, FCN1, FCRL2, FECH, FERRY3, FGD2, FGR, FICD, FIS1, FKBP14, FKBP1B, FKBP5, FLI1, FLII, FLNA, FLNB, FLOT2, FMNL1, FNTB, FOS, FOSL2, FOXJ3, FOXO1, FPR2, FRG1, FRY, FTSJ1, FUS, FUT7, G6PD, GAB2, GADD45GIP1, GAK, GALNS, GALNT1, GALNT11, GANAB, GATA2, GATAD1, GBF1, GBP1, GCC1, GCHFR, GCOM1, GDI1, GEMIN4, GFER, GGA3, GGCX, GGH, GGPS1, GIGYF2, GIMAP1, GIT2, GLA, GLB1, GLE1, GLIPR1, GLO1, GLRX, GLRX2, GLRX5, GLYR1, GMEB2, GMIP, GMNN, GNA13, GNAI2, GNB2, GNG10, GNG11, GOLGA3, GPN1, GPR132, GPR137, GPR171, GPR183, GPR27, GPRASP1, GPX1, GPX7, GRAP, GRK3, GRK5, GRK6, GRN, GSK3B, GSN, GSR, GSTO1, GSTZ1, GTF2A2, GTF2E2, GTF2F1, GTF2F2, GTF2H1, GTF2H4, GTF2H5, GTF2I, GTF3A, GTF3C1, GTPBP3, GTPBP8, GUF1, GUK1, GYPA, GYPB, GYPE, GYS1, GZMA, GZMK, H1-10, H1-6, H2AC25, H2BC21, H2BC3, H4C11, H4C2, H4C3, H6PD, HACD1, HAX1, HBD, HBE1, HBG1, HBQ1, HCCS, HCFC1, HCK, HCLS1, HDAC5, HDAC6, HEBP2, HECTD4, HERC1, HERC2, HERC4, HGS, HIGD1A, HIKESHI, HINT1, HIPK2, HIPK3, HIRA, HIVEP1, HIVEP2, HK2, HLA-A, HLA-B, HLA-C, HLA-F, HLA-G, HMBS, HMGB1, HMGCL, HMGN4, HMGXB4, HMOX1, HNMT, HNRNPA0, HNRNPAB, HNRNPF, HNRNPK, HNRNPU, HNRNPUL2, HOPX, HP1BP3, HPCAL1, HPS4, HSBP1, HSD17B10, HSF1, HSP90AB1, HSPA5, HTRA2, HUWE1, HYOU1, HYPK, IARS1, ICA1, ICAM1, IER2, IER3IP1, IFI27, IFNAR2, IFNGR2, IFT20, IFT52, IFT74, IGBP1, IGF2BP3, IGF2R, IGFBP3, IGFBP7, IGFLR1, IGK, IGSF6, IKBKB, IKBKG, IKZF5, IL10RB, IL16, IL17RA, IL18, IL1A, IL2RG, IL4R, IL6ST, IL7, IL7R, ILF3, ING2, ING3, INO80B, INPP4B, INPP5B, INPP5D, INPPL1, INTS12, INTS3, INTS6, IP6K1, IPO8, IQSEC1, IRF1, IRF2, IRF3, IRS2, ISCA1, IST1, ISYNA1, ITGA5, ITGA6, ITGAM, ITGB2, ITM2A, ITPK1, ITPKB, ITPR3, IZUMO4, JAK1, JAK3, JARID2, JRK, JTB, JUN, JUNB, JUND, KANSL1L, KARS1, KAT2A, KAT5, KAT8, KATNIP, KCNQ1, KCTD13, KCTD2, KCTD5, KDELR1, KDM1A, KDM3B, KDM4B, KDM5A, KDM5B, KDM5C, KDM6B, KDM7A, KIAA0513, KIAA0753, KIDINS220, KIF1B, KIF21B, KIF3A, KLF12, KLF2, KLHDC10, KLHL12, KLHL18, KLHL22, KLHL24, KLHL28, KLHL3, KLHL7, KMT2D, KMT5B, KPNA3, KRR1, KTN1, KYAT1, KYNU, LAIR2, LAMP1, LAMTOR2, LAMTOR5, LAPTM5, LARP1, LARP4B, LARS2, LBH, LCMT1, LCP1, LCP2, LDAH, LEF1, LEPROT, LFNG, LGALS1, LGALS14, LGALS3, LGALS3BP, LIAS, LIG3, LILRA2, LILRA6, LIMD1, LIMS1, LITAF, LMNB2, LMO4, LOC728392, LONRF1, LPAR6, LPCAT3, LPCAT4, LRCH1, LRIG2, LRP1, LRP10, LRP8, LRRC23, LRRC40, LRRC47, LSM1, LSM14B, LSM6, LSM7, LSP1, LTB4R, LTB4R2, LTBP3, LTBP4, LTK, LUC7L, LY86, LY96, LYRM2, LYRM4, MAD2L1, MAD2L1BP, MAEA, MAGED1, MAGT1, MAML1, MANBA, MANF, MANSC1, MAP2K1, MAP3K12, MAP3K3, MAP4, MAP4K2, MAP7D1, MAP9, MAPK3, MAPK8, MAPKAPK2, MAPRE1, MAPRE3, MARCKSL1, MARK2, MAT2A, MAVS, MAX, MAZ, MBD1, MBOAT7, MBTPS1, MCCC2, MCM2, MCM3, MCM7, MCPH1, MCTS1, MCUB, MCUR1, MDC1, MDN1, MEA1, MED12, MED13, MED14, MED15, MED21, MED24, MED28, MEF2D, MEN1, MEOX1, MEOX2, MESD, METAP2, METTL17, METTL22, METTL3, METTL5, METTL8, METTL9, MFGE8, MFHAS1, MFN2, MFNG, MFSD2B, MGAM, MGAT4B, MGRN1, MGST3, MICU1, MID1IP1, MINDY1, MINDY2, MIS18A, MIS18BP1, MKRN1, MLF2, MLLT3, MLXIP, MMS19, MNT, MOCS3, MOGS, MPC2, MPG, MPIG6B, MR1, MRC1, MRM2, MRPL11, MRPL13, MRPL15, MRPL19, MRPL20, MRPL22, MRPL23, MRPL3, MRPL33, MRPL40, MRPL57, MRPL58, MRPL9, MRPS10, MRPS11, MRPS15, MRPS16, MRPS18A, MRPS22, MRPS30, MRPS31, MRPS33, MRPS7, MS4A4A, MSH6, MSL2, MSMO1, MSN, MSTO1, MT1E, MT1F, MT1H, MT1X, MT2A, MTA1, MTCP1, MTERF4, MTF2, MTHFD2, MTHFSD, MTMR1, MTMR3, MTMR4, MTOR, MTSS1, MVP, MXD1, MXI1, MYBBP1A, MYC, MYCL, MYG1, MYH10, MYH9, MYL12A, MYL12B, MYL4, MYL6, MYL6B, MYO15B, MYO18A, MYO1F, MYO6, MYO9A, MYO9B, MZT2B, NAA15, NAB2, NADK, NANS, NAP1L2, NAT1, NAT10, NBEAL1, NBEAL2, NBN, NBPF14, NBR1, NCAPD2, NCAPD3, NCF1, NCKAP1, NCOA6, NCOR1, NCSTN, NDEL1, NDRG1, NDRG2, NDRG3, NDST1, NDUFA13, NDUFA2, NDUFA5, NDUFA6, NDUFA7, NDUFA8, NDUFAB1, NDUFAF4, NDUFAF7, NDUFB1, NDUFB11, NDUFB2, NDUFB4, NDUFB6, NDUFB7, NDUFB8, NDUFC1, NDUFS3, NDUFS6, NEDD4, NEDD8, NEDD9, NEFH, NEFL, NEK1, NEK9, NELFB, NELFCD, NF1, NFAT5, NFATC1, NFE2L1, NFKB2, NFRKB, NFYA, NFYC, NGLY1, NGRN, NIF3L1, NIP7, NIT1, NKAPD1, NLK, NLRP1, NME1, NME6, NOC2L, NOL9, NOLC1, NOMO1, NOMO2, NONO, NOP53, NOTCH1, NOTCH2, NPHP4, NPIPA1, NR1D2, NR1H2, NRBP1, NRCAM, NRG1, NSD1, NSL1, NTAN1, NUAK2, NUBPL, NUCB1, NUCKS1, NUDT1, NUDT15, NUDT18, NUDT2, NUMA1, NUP153, NUP205, NUP210, NUP37, NUP62, NUP88, NUP93, NUP98, NXF1, NXPH4, NXT2, OAZ2, OCRL, ODF2, ODR4, OGA, OGDH, OGFR, OGT, OLA1, OPRL1, OPTN, ORMDL2, OSBP, OSBPL2, OSBPL7, OSBPL8, OTUD3, OTUD4, OVCA2, OXLD1, P2RY10, P4HB, PACS1, PACSIN2, PADI4, PAFAH1B1, PAGR1, PAIP1, PAK1IP1, PAK2, PAN2, PANK4, PAPSS2, PARK7, PARL, PARN, PARP1, PARP4, PATZ1, PAXIP1, PBRM1, PBX2, PBXIP1, PCBD1, PCBP1, PCBP2, PCLAF, PCNA, PCYOX1, PDCD10, PDCD11, PDCD4, PDCD5, PDCD6IP, PDCL, PDE4A, PDE4B, PDE6D, PDIA3, PDIA4, PDLIM2, PDLIM7, PDP1, PDPR, PECAM1, PER1, PERP, PEX11B, PEX5, PFAS, PFDN1, PFDN5, PFKFB4, PFKL, PFN1, PGAP1, PGD, PHACTR1, PHACTR2, PHB2, PHC1, PHF1, PHF2, PHF20L1, PHF8, PHGDH, PHKG2, PHLPP1, PI4KA, PI4KB, PIAS1, PIAS4, PICALM, PIEZO1, PIGK, PIGO, PIK3C3, PIK3CB, PIK3CD, PIK3R1, PIK3R5, PILRA, PIM2, PIN1, PIP4K2B, PIP5K1A, PJA2, PKN1, PLA2G12A, PLAAT3, PLAAT4, PLAGL2, PLAUR, PLCB2, PLCG1, PLCG2, PLD3, PLEC, PLEK2, PLEKHA1, PLEKHA5, PLEKHB2, PLGRKT, PLPPR2, PLXDC2, PLXNA3, PMAIP1, PMEPA1, PNP, PNRC1, POLA1, POLB, POLD1, POLD4, POLDIP3, POLG, POLM, POLR1D, POLR2F, POLR2I, POLR2J, POLR2K, POLR3C, POLRMT, POMP, POP4, POP7, POPDC2, PPA1, PPA2, PPARD, PPBP, PPIA, PPIB, PPID, PPIE, PPIF, PPIH, PPIL2, PPM1A, PPOX, PPP1CA, PPP1R12B, PPP1R15A, PPP2R1A, PPP2R5C, PPP2R5D, PPP5C, PPP6R2, PQBP1, PRCC, PRDM1, PRDX2, PRDX4, PRICKLE3, PRIM1, PRKAA1, PRKAB1, PRKACA, PRKAG2, PRKAR1B, PRKCB, PRKCD, PRKCSH, PRKD2, PRKDC, PRMT2, PROSER1, PRPF19, PRPF31, PRPF6, PRPF8, PRR13, PRR14, PRR14L, PRR3, PRRC1, PRRC2A, PRRC2B, PRUNE1, PSAP, PSD4, PSMA2, PSMA5, PSMA6, PSMA7, PSMB1, PSMB5, PSMB6, PSMB7, PSMC2, PSMD14, PSMD3, PSMD4, PSMD8, PSMD9, PSME2, PSME3, PSMG1, PSMG2, PTAFR, PTBP1, PTCD2, PTER, PTGDR, PTGER2, PTGER4, PTK2B, PTMA, PTPN1, PTPN18, PTPN2, PTPN4, PTPN6, PTPN9, PTPRE, PTPRJ, PTTG1, PUM1, PURA, PUS1, PUS3, PUS7, PUS7L, PWP2, PXN, PYGB, PYGM, PYROXD1, QRICH1, QTRT1, R3HCC1L, R3HDM2, RAB11B, RAB11FIP1, RAB11FIP3, RAB13, RAB29, RAB33A, RAB35, RAB3D, RAB3GAP1, RAB5B, RAB5C, RABEP2, RABGAP1, RABGAP1L, RABL2A, RABL2B, RAC1, RAC2, RAD1, RAE1, RAF1, RALA, RALGAPB, RANBP3, RANGAP1, RAP1GDS1, RAP2A, RAPGEF1, RAPGEF6, RARA, RARG, RASA3, RASA4, RASSF2, RBBP4, RBKS, RBM14, RBM15B, RBM22, RBM23, RBM3, RBM41, RBM42, RBM5, RBMX, RBMX2, RBX1, RC3H2, RCAN1, RCL1, RCN3, RCOR1, RELA, RENBP, RERE, REXO2, RFWD3, RFX1, RFX2, RFXANK, RGCC, RGL1, RGS10, RGS14, RHCE, RHOA, RHOB, RHOBTB2, RHOBTB3, RHOT2, RIC3, RIN3, RIOX2, RIPK1, RIPOR1, RIPOR2, RLIG1, RMDN1, RMND5A, RNASE2, RNASE6, RNASEH2B, RNF11, RNF113A, RNF115, RNF19A, RNF19B, RNF24, RNF34, RNF4, RNF44, RNF7, RNPEP, RNPS1, RORA, RORC, RPA1, RPAP1, RPAP2, RPF1, RPL10L, RPL11, RPL12, RPL13, RPL13A, RPL15, RPL17, RPL23, RPL24, RPL26L1, RPL27, RPL27A, RPL29, RPL3, RPL30, RPL31, RPL34, RPL35, RPL36, RPL37A, RPL39, RPL39L, RPL4, RPL41, RPL6, RPL7, RPL9, RPLP0, RPLP1, RPP30, RPS10, RPS13, RPS15A, RPS17, RPS18, RPS20, RPS21, RPS24, RPS27, RPS27L, RPS29, RPS3A, RPS5, RPS6, RPS7, RPS8, RPS9, RPSA, RRP12, RRP9, RRS1, RSL24D1, RSRC1, RTEL1, RTF1, RTN3, RTP4, RUBCNL, RUFY3, RUSF1, RWDD1, RWDD2B, RXRB, RXYLT1, RYBP, S100A12, S100A8, S100A9, SAFB, SAFB2, SAP130, SAR1B, SAT1, SBNO2, SC5D, SCAF11, SCAF8, SCAMP1, SCAMP4, SCNM1, SCNN1D, SDCBP2, SDF2, SDF4, SDHAF1, SDHAF3, SEC16A, SEC24A, SEC24C, SEC24D, SEC61A2, SEC61B, SEC61G, SEC62, SECISBP2L, SELENOF, SELENOH, SELENOW, SELPLG, SEMA4C, SEMA4D, SENP2, SENP3, SEPHS2, SEPTIN9, SERPINA1, SERPINE2, SERPINH1, SERPINI1, SERTAD3, SETD1B, SETD2, SETD3, SETD4, SETDB1, SETX, SF3A1, SF3B2, SF3B4, SF3B5, SFI1, SFSWAP, SGCE, SGK1, SGSH, SH2B2, SH2B3, SH3BP2, SHC1, SIGLEC7, SIK1, SIN3B, SIPA1, SIPA1L3, SIRPA, SIRPB1, SIRT6, SIT1, SIVA1, SKIC2, SKP1, SLC12A6, SLC14A1, SLC15A3, SLC16A3, SLC16A6, SLC16A7, SLC19A1, SLC25A22, SLC25A36, SLC25A38, SLC26A2, SLC2A14, SLC2A3, SLC35A2, SLC35A3, SLC35B1, SLC35D2, SLC35H1, SLC38A10, SLC39A9, SLC3A2, SLC44A1, SLC46A3, SLC4A2, SLC52A2, SLC66A2, SLC6A1, SLC6A6, SLC7A6, SLC7A8, SLC8B1, SLC9A1, SLC9D1, SLIRP, SLPI, SMAD3, SMAD5, SMARCA2, SMARCB1, SMARCD2, SMARCD3, SMC5, SMG1, SMG7, SMG9, SMIM10L1, SMIM14, SMPD1, SMURF1, SMURF2, SNAP23, SNAP29, SNAPC1, SNAPC4, SNF8, SNIP1, SNRK, SNRNP200, SNRNP70, SNRPD2, SNRPD3, SNRPF, SNRPG, SNX1, SNX19, SNX3, SNX4, SNX6, SOCS3, SOD1, SORBS3, SORL1, SOWAHC, SP1, SP100, SP2, SPAG9, SPATA2, SPATA2L, SPECC1L, SPG11, SPG7, SPHK2, SPI1, SPIN1, SPOCK2, SPOP, SPTBN1, SPTBN5, SPTLC2, SRCAP, SRD5A1, SREBF1, SREBF2, SREK1IP1, SRF, SRI, SRPRA, SRPRB, SRRD, SRRT, SRSF1, SRSF11, SRSF5, SS18L2, SSNA1, SSR2, SSR4, SSRP1, SSX2IP, ST3GAL2, ST6GAL1, STAT2, STAT3, STAT4, STAT5A, STAT5B, STAT6, STIM1, STIP1, STK10, STK24, STK4, STN1, STOML2, STRN, STRN4, STT3A, STX16, STX18, STX8, STXBP2, SUCLG1, SUMO1, SUMO4, SUN2, SUPT6H, SURF1, SUSD6, SUZ12, SVIL, SYMPK, SYNJ1, SYNRG, SZRD1, SZT2, TACC1, TACC3, TAF10, TAF1C, TAF4, TAF6, TAF6L, TAF9, TAGLN2, TALDO1, TAOK2, TAP2, TAPT1, TARBP1, TAS2R10, TASL, TBC1D10B, TBC1D8B, TBC1D9, TBC1D9B, TBP, TBPL1, TCAF1, TCF7, TECPR2, TEFM, TELO2, TENT5A, TERF1, TES, TET3, TFAM, TFCP2, TFDP2, TFG, TFPT, TGFB1, THEMIS2, THOC7, THOP1, THRAP3, THYN1, TICAM1, TIMM10, TIMM13, TIMM17B, TIMM8B, TIPRL, TJAP1, TKFC, TKT, TLE3, TLN1, TLR5, TM7SF3, TM9SF1, TM9SF4, TMA7, TMBIM1, TMBIM4, TMBIM6, TMC6, TMCO1, TMCO6, TMED1, TMED3, TMEM106B, TMEM109, TMEM11, TMEM120B, TMEM127, TMEM131L, TMEM147, TMEM14B, TMEM183A, TMEM184B, TMEM208, TMEM258, TMEM259, TMEM260, TMEM39B, TMEM43, TMEM59, TMEM63A, TMEM70, TMEM94, TMEM9B, TMF1, TNFAIP3, TNFAIP6, TNFRSF14, TNFRSF1A, TNFSF10, TNIP2, TNNT1, TNPO1, TOM1L2, TOMM34, TOMM7, TOP1, TOP3B, TOR4A, TP53, TP53BP1, TP53I11, TPI1, TPP1, TPRKB, TPT1, TRABD, TRAF6, TRAK1, TRAK2, TRANK1, TRAPPC14, TRAPPC2L, TRAPPC3, TRAT1, TRIAP1, TRIB2, TRIM13, TRIM16, TRIM28, TRIM3, TRIM62, TRIM8, TRIO, TRIP10, TRMO, TRMT1, TRNAU1AP, TRPC4AP, TRRAP, TSC1, TSC2, TSC22D3, TSC22D4, TSLIG2, TSPAN14, TSPAN5, TSPO2, TSPYL2, TTBK2, TTC1, TTC33, TTF2, TUBA1B, TUBA1C, TUBB, TUBD1, TUBG1, TUBGCP2, TUBGCP3, TUSC2, TXN2, TXNDC9, TXNL1, TXNL4A, TYK2, TYMP, TYW2, TZMP1, U2AF2, UBA1, UBAC1, UBAP2L, UBE2G2, UBE2Q1, UBE2V1, UBE2W, UBE3B, UBE4B, UBFD1, UBL4A, UBL5, UBTF, UFC1, UFD1, UFL1, UGCG, ULK1, UNC93B1, UPF1, UPP1, UQCR10, UQCR11, UQCRC2, UQCRFS1, UQCRH, UQCRQ, URB1, URB2, URGCP, UROD, UROS, USE1, USP1, USP11, USP12, USP14, USP19, USP21, USP33, USP34, USP5, UTP11, UTRN, VAMP1, VAMP2, VAMP4, VAMP5, VAMP8, VAPB, VARS1, VASP, VCL, VDR, VIM, VIPR1, VPS37C, VPS39, VPS52, VRK1, VTI1B, WAS, WASHC3, WASL, WBP1, WBP11, WDR1, WDR37, WDR43, WDR45, WDR45B, WDR55, WDR59, WDR6, WDR70, WDR77, WDR82, WDR83OS, WDR91, WIPF1, WIZ, WNK1, WSB1, WWC2, WWP2, XAF1, XCL1, XK, XPO6, XRCC1, XRCC4, YARS2, YEATS4, YIPF3, YIPF5, YLPM1, YPEL1, YPEL5, YTHDF1, YWHAH, ZBED1, ZBP1, ZBTB17, ZBTB18, ZBTB38, ZBTB43, ZBTB44, ZC2HC1A, ZC3H13, ZC3H4, ZC3H7A, ZC3H7B, ZCCHC10, ZDHHC3, ZDHHC7, ZFAND3, ZFP36, ZFTA, ZGPAT, ZHX2, ZKSCAN1, ZMIZ1, ZMYM2, ZMYM3, ZMYM5, ZNF136, ZNF142, ZNF148, ZNF16, ZNF174, ZNF184, ZNF195, ZNF217, ZNF22, ZNF277, ZNF280B, ZNF292, ZNF318, ZNF331, ZNF384, ZNF394, ZNF410, ZNF426, ZNF430, ZNF506, ZNF532, ZNF551, ZNF562, ZNF571, ZNF576, ZNF592, ZNF593, ZNF609, ZNF613, ZNF654, ZNF692, ZNF747, ZNF91, ZNHIT1, ZPR1, ZSWIM8, ZWILCH, ZXDC, ZYX, ZZEF1
